Gene lists read by software from the paper's tables and supplementary files (Rummagene). Names were converted to human gene symbols, whatever the organism studied; row order is not kept.

Genes (10): ACTA2, CD34, FLT1, FLT4, KDR, PGF, TEK, VEGFA, VEGFB, VEGFC
Column: 41467_2025_58436_MOESM1_ESM.pdf-11-PECAM1; 41467_2025_58436_MOESM1_ESM.pdf-11-PECAM1_2

Genes (11): ACTA2, CD34, FLT1, FLT4, KDR, PECAM1, PGF, TEK, VEGFA, VEGFB, VEGFC
Column: 41467_2025_58436_MOESM1_ESM.pdf-11-PECAM1_1

Genes (11): CCL13, CCL17, CCL2, CCL22, CCL3, CCL4, CXCL10, IL10, IL15, IL6, TNF
Column: 41467_2025_58436_MOESM5_ESM.xlsx-Fig_S5-measurement

Paper: PMC12037771
